Paper: PMC9780483
Gene lists read by software from the paper's tables and supplementary files (Rummagene). Names were converted to human gene symbols, whatever the organism studied; row order is not kept.

Column: fgene-13-989990.pdf-1-Symbol
Genes (10): GAPDH ACTB GUSB HPRT1 TBP ALAS1 PPIA HMBS PUM1 B2M

Column: fgene-13-989990.pdf-2-Gene
Genes (9): ALAS1 PUM1 ACTB B2M GUSB GAPDH PPIA TBP HMBS
